Paper: PMC6022061
Gene lists read by software from the paper's tables and supplementary files (Rummagene). Names were converted to human gene symbols, whatever the organism studied; row order is not kept.

Column: fpsyg-09-01047.nxml--Unnamed_0
Caption: correlation between the total score of BDRS and TCI-R subscales is shown in Table **9**  I-BDRS and TCI-R correlationsC2C3C4C5CST1ST2ST3ST
Genes (6): LZTR1, PTPN11, KRT34, KRT31, SOS1, KRAS

Column: fpsyg-09-01047.nxml--Unnamed_6
Caption: correlation between the total score of BDRS and TCI-R subscales is shown in Table **9**  I-BDRS and TCI-R correlationsC2C3C4C5CST1ST2ST3ST
Genes (6): C2, C3, C4A, MMP11, C5, SDCBP
